Paper: PMC12095734
Source: Rummagene, which extracts columns of genes from supplementary tables. Genes are given as human symbols even where the study used another organism, and not in the table's order.

Column: 12672_2025_Article_2549.nxml-Table_1-Gene_Name
Genes (12): PRMT9, CLDN2, PRMT3, CLIC6, CARM1, PRMT5, PRMT6, PRMT1, PRMT8, PRMT7, BPIFB1, PRMT2

Column: 12672_2025_2549_MOESM9_ESM.xlsx-S2-Unnamed_0
Genes (78): ALPL, APOD, TNNT1, PLA2G10, NAPSA, NEK2, CLDN2, SFTPB, SCGB3A2, FOXA2, BIRC5, CLIC6, MYBL2, BUB1, VSIG2, CCNB2, MMP12, TSPAN11, AGR3, KIF4A, SUSD2, BPIFB1, MELK, HJURP, DLGAP5, PGC, MCM10, CEP55, CYP4B1, TFPI2, RRM2, PIGR, SCGB3A1, CYP2B6, TOP2A, MS4A15, GGTLC1, FOLR1, KCNQ1, ID1, TPX2, C16orf89, SPP1, SCNN1B, CDKN3, KIF2C, UBE2C, CDC6, SLC22A31, GKN2, TTK, CDK1, SFTA2, CCNB1, NUF2, ANLN, SLC2A1, TRIP13, DEPDC1, SLC26A9, NCAPG, EXO1, SFTPD, PEBP4, CCNA2, CENPA, SCGB1A1, AQP5, CACNA2D2, SELENBP1, WIF1, PLA2G1B, GGT6, CDC20, CDC45, BUB1B, MAD2L1, CDCA5

Column: 12672_2025_2549_MOESM10_ESM.xlsx-S3-Table_S3_Prognostic_analysis_of_25_DEGs_using_a_univariate_cox_regression_model
Genes (25): SFTPB, EXO1, MAD2L1, CLDN2, ANLN, HJURP, CLIC6, CDKN3, SLC22A31, DEPDC1, NCAPG, TSPAN11, BPIFB1, CYP2B6, CCNA2, DLGAP5, CDK1, GGTLC1, RRM2, NAPSA, GGT6, AQP5, KCNQ1, CYP4B1, CCNB1
